Gene lists read by software from the paper's tables and supplementary files (Rummagene). Names were converted to human gene symbols, whatever the organism studied; row order is not kept.

Genes (5): GCLC, GCLM, GSS, GSTA1, GSTP1
Column: 41598_2021_Article_88137.nxml--Gene
Caption: combined sample there was a statistically significantly increased urine-Hg (β = 0.062; P = 0.0**4**)  Association of genetic variants in glutathione-related genes with kidney function biomarkersβGCLCAlbuminβ-2MCGGCLMGSSGSTA1GSTP1

Paper: PMC8062595
